Paper: PMC12564182
Gene lists read by software from the paper's tables and supplementary files (Rummagene). Names were converted to human gene symbols, whatever the organism studied; row order is not kept.

Column: biomimetics-10-00707.nxml-Table_4-Unnamed_0; biomimetics-10-00707.nxml-Table_5-Unnamed_0
Genes (11): ATP5PF, F2, F12, F11, F7, F8, F5, F9, MAMLD1, F10, F3
